Gene lists read by software from the paper's tables and supplementary files (Rummagene). Names were converted to human gene symbols, whatever the organism studied; row order is not kept.

Genes (5): ACD, TEP1, TERF1, TERF2, TNKS2
Column: v1.xml-Table_2-Gene

Paper: PMC3175791
